Paper: PMC4234825
Source: Rummagene, which extracts columns of genes from supplementary tables. Genes are given as human symbols even where the study used another organism, and not in the table's order.

Column: 12967_2014_311_MOESM1_ESM.doc-0-Deafness-related_nuclear_genes
Genes (13): ACTG1 CLRN1 EDN3 FGFR3 FREM1 GSDME IL13 MYO7A PAX3 POU4F3 PROKR2 SLC17A8 SLC26A5

Column: 12967_2014_311_MOESM1_ESM.doc-0-Deafness-related_nuclear_genes_1
Genes (13): ADGRV1 EYA4 GATA3 HGF LHFPL5 LOXHD1 MYH9 SALL1 SIX5 TECTA TMPRSS3 USH1G WHRN

Column: 12967_2014_311_MOESM1_ESM.doc-0-Deafness-related_nuclear_genes_2
Genes (13): CLDN14 CRYM DSPP ESRRB EYA1 FGF8 FGFR1 MYO6 OTOF POU3F4 PRPS1 SIX1 SLC26A4

Column: 12967_2014_311_MOESM1_ESM.doc-0-Deafness-related_nuclear_genes_3
Genes (13): ALX3 GJB6 GRXCR1 KCNE1 KCNQ4 LRTOMT MYH14 MYO3A STRC TCOF1 TMIE USH1C WFS1

Column: 12967_2014_311_MOESM1_ESM.doc-0-Deafness-related_nuclear_genes_4
Genes (13): CDH23 CHD7 COL11A2 DIAPH1 ECM1 ESPN FOXI1 HOXA2 OTOA PJVK SEC23A SOX10 USH1G

Column: 12967_2014_311_MOESM1_ESM.doc-0-Deafness-related_nuclear_genes_5
Genes (12): ADGRV1 FLNA GJB3 HARS1 KCNQ1 KRT9 MITF MYO1A PABPN1 PJVK TMC1 TRMU

Column: 12967_2014_311_MOESM1_ESM.doc-0-Deafness-related_nuclear_genes_6
Genes (12): CCDC50 COCH EDNRB FGF3 LAMA3 MYO15A NF2 PCDH15 PROK2 RDX SNAI2 WHRN

Column: 12967_2014_311_MOESM1_ESM.doc-0-Deafness-related_nuclear_genes_7
Genes (11): GJB2 GRHL2 HMX1 MARVELD2 MYO15A RPGR SALL4 TIMM8A TPRN TRIOBP USH2A

Column: 12967_2014_311_MOESM2_ESM.doc-0-Primers
Genes (6): ACTG1 COCH POU4F3 TMC1 USH2A WFS1
